Paper: PMC7316686
Gene lists read by software from the paper's tables and supplementary files (Rummagene). Names were converted to human gene symbols, whatever the organism studied; row order is not kept.

Column: 467_2020_4519_MOESM1_ESM.docx-6-Genes
Caption: individual expertise and responsibilities of the core group members are given in Supplementary Table **S1**  (DOCX 728 kb)
Genes (16): CD151, COL4A3, COL4A4, COL4A5, CRB2, INF2, ITGA3, ITGB4, LAMB2, LMX1B, MYH9, SCARB2, SGPL1, SMARCAL1, WT1, ZMPSTE24

Column: 467_2020_Article_4519.nxml--Gene
Caption: Extended genetic screening for patients with SRNS depending on new findings (Table **3**)  Genes to be included in Next Generation Sequencing (from [8]) in a child with SRNSACTN4∗ADCK4∗ALG1ANKFY1ANLNARHGAP24ARHGDIAAVILCD151CD2APCFHCLCN5COL4A3∗COL4A4COL4A5∗COQ2COQ6CRB2∗CUBNDGKE∗DLC1E2F3EMP2FAT1FN1GAPVD1INF2ITGA3ITGB4ITSN1ITSN2KANK1KANK2KANK4KIRREL1LAGE3LAMA5LAMB2∗LCATLMNALMX1B∗MAFBMAGI2MMACHCMYO1E∗NEU1NPHP4NPHS1∗NPHS2∗NUP85NUP93∗NUP107∗NUP160NUP205NXF5OCRL∗OSGEPPAX2PDSS2PLCe1PMM2PODXL∗PTPROSCARB2SGPL1SMARCAL1SYNPOTBC1D8BTNS2TP53RKTPRKBTRPC6∗TTC21BWDR73WT1∗XPO5ZMPSTE24MYH9APOL1∗
Genes (59): ALG1, ANKFY1, ANLN, ARHGAP24, ARHGDIA, AVIL, CD151, CD2AP, CFH, CLCN5, COL4A4, COQ2, COQ6, CUBN, DLC1, E2F3, EMP2, FAT1, FN1, GAPVD1, INF2, ITGA3, ITGB4, ITSN1, ITSN2, KANK1, KANK2, KANK4, KIRREL1, LAGE3, LAMA5, LCAT, LMNA, MAFB, MAGI2, MMACHC, MYH9, NEU1, NPHP4, NUP160, NUP205, NUP85, OSGEP, PAX2, PDSS2, PMM2, PTPRO, SCARB2, SGPL1, SMARCAL1, SYNPO, TBC1D8B, TNS2, TP53RK, TPRKB, TTC21B, WDR73, XPO5, ZMPSTE24
